Paper: PMC3208569
Gene lists read by software from the paper's tables and supplementary files (Rummagene). Names were converted to human gene symbols, whatever the organism studied; row order is not kept.

Column: pone.0026741.pdf-2-Gene
Genes (19): TNRC6A, NBPF1, SLC46A3, CDC16, ARHGAP10, DNAJC5, CCDC74B, DCHS2, MUC3A, FSTL5, TTBK2, PDCD6IP, NPY1R, LCMT1, LIPJ, ABCC1, ENPP3, ZNF717, BTNL8

Column: pone.0026741.s002.doc-0-Gene_Symbol
Caption: these three variants were in the top five genes in the combined analysis (See: **Table S1**)  Summary of comparison of results from ToppGene and Endeavour gene prioritization analysis. (DOC)  Click here for additional data file
Genes (14): LCMT1, MUC3A, DNAJC5, TNRC6A, ABCC1, NPY1R, TTBK2, PDCD6IP, ARHGAP10, LIPJ, CDC16, CCDC74B, ENPP3, ZNF717
